Paper: PMC7644053
Gene lists read by software from the paper's tables and supplementary files (Rummagene). Names were converted to human gene symbols, whatever the organism studied; row order is not kept.

Column: main.nxml--Biological_Process_Function_Pathway
Caption: of HLA-DQA1 in B cells from smokers compared to nonsmokers (Figures 6F and S6D). **Table 1**  Smoking DEGs Altered in Both scRNA-Seq and MicroarrayGZMBNKG7PRF1KLRD1SAMD3GPR171CASTC1orf21FAM129ATNFSF10CX3CR1PYHIN1ARID5BZEB2aCD58PRKAR1AAOAHPRR5LMYBL1ATP2B4SYT11KIR3DL2aDTHD1FGL2aLRRN3aAPBA2PROK2MX1aTRAT1KLRB1aDOCK5aCSGALNACT1CD160aXCL2PLSCR1GIMAP4MX2aPARP9CST3aSAMD9TNFSF13BCRISPLD2EPB41L3HSPA1BTHBS1IFIT5aFPR2IFIH1aHLA-DQA1
Genes (37): GPR171, TNFSF10, GIMAP4, TNFSF13B, FPR2, CAST, C1orf21, EPB41L3, PYHIN1, PLSCR1, SAMD3, HSPA1B, CRISPLD2, APBA2, PRR5L, MYBL1, KLRD1, PROK2, NKG7, PRF1, CX3CR1, AOAH, ATP2B4, PARP9, HLA-DQA1, THBS1, CD58, CSGALNACT1, PRKAR1A, DTHD1, XCL2, GZMB, ARID5B, SAMD9, SYT11, TRAT1, NIBAN1
